Paper: PMC4431685 (part 3 of 3)
Source: Rummagene, which extracts columns of genes from supplementary tables. Genes are given as human symbols even where the study used another organism, and not in the table's order.

Column: pone.0127007.s010.xlsx-Control_vs_Astheno-Gene_name
Genes (2057): RSRC1, KHDRBS1, OR2J2, ARHGAP29, OR2Z1, HGF, RB1CC1, XKR8, RAD21L1, RAB11FIP2, SPATA1, CERCAM, GABARAP, RASSF9, ADAM29, NAALADL2, CPSF6, BROX, NXT1, OSTN, DNAI4, ADAMTS20, STXBP4, PTPRZ1, HSD17B12, NT5C3A, LRRC39, H2BC1, SEMG2, SHPRH, TMEM202, KLHDC8B, LMBRD1, TRAPPC3L, KTN1, OR5T2, PAK2, CEP126, ZNF680, CSN3, KGD4, AQR, OR10X1, QRSL1, PYCR2, KIAA0586, MYEF2, ATAD1, CYS1, PSMD14, UNC13C, FBXO43, SLCO1B1, FBXW7, NETO1, HPGDS, COPG1, CENPQ, ABI1, RGS18, PGAP1, PIK3CA, ICOS, KLHL13, FLII, UGT2A3, MAPK10, TLCD4, KLRK1, TBC1D15, SMAD2, CCT2, SMG1, PAN3, ANAPC4, NAA38, IPO8, RERGL, ZNF540, ITFG1, LAMP3, PLCZ1, PTGS2, CDY2B, CLHC1, TGIF2LX, NDUFA2, PNPT1, SERPINB4, DNAAF3, MTREX, ATP2B1, CABYR, ATR, UBR3, ADAM17, UTS2R, CNOT4, MAGED2, COL11A1, CST6, CLEC2D, KLHDC1, SLC17A3, ARSK, CFAP54, NMU, ABCD3, GALNT1, BAG5, UBE2E3, LRCH2, ARMC3, MCF2L, AMN1, AP4E1, TMEM144, CEP120, ARHGAP5, ARL6, OR6C65, POLE2, MMS22L, STARD10, RAB1B, CTU1, HACD3, PDE1A, SYCP2, SAP18, JRKL, R3HDM1, QSER1, TCF3, ZPR1, PIGX, SCAF4, ZRANB2, YY1, NADK2, SEPSECS, CAPN7, CFAP20DC, ATP6V1G3, LTN1, GRIA2, DNAJC13, EPB41L2, TERF1, CATSPERE, ZNF43, SOX12, MT-ATP6, NEUROG3, RPS8, AASDH, NME7, PCF11, CFAP47, TBC1D32, SEMA3E, MSMB, CHPT1, ZNF721, CRKL, USP25, CEP57L1, USP34, HES4, PARP8, MPDZ, C3orf18, EEA1, COPS2, TNFAIP6, SOX5, OR8H3, NUP37, TEX12, OR4C11, RAD17, STXBP3, CCNC, AGBL3, SNAPIN, NGLY1, SERPINB3, ADAM18, PHF20L1, STXBP5L, LUZP2, MYO3A, UAP1L1, STRN3, MAP4K3, CKB, CNGB3, RBM27, COL21A1, ZNF676, SLC26A7, CDK17, GNB1, FDCSP, TMPRSS2, CFAP68, DTD2, ARL6IP4, OSTC, RNGTT, PACRGL, RGS22, ATP5MF, TPR, PTER, CD2AP, DUSP19, RPS4X, NIPBL, SPC25, C9orf72, ZCWPW2, FAM135A, TLR10, CGGBP1, CCDC150, RPL8, IPO7, COX4I1, COL24A1, SPAG6, HDX, NACA, ATP5ME, RPS4Y1, ANGPTL5, GCLM, RPS6KA6, MMP7, SLC7A11, RANBP9, KIAA1143, CRABP2, ZNF724, SMARCE1, PARK7, RNF17, GALNT5, DPY30, RTN4RL2, AHR, IBTK, STAG1, CCDC83, CROT, ERH, LRRC70, AMY2B, CTNNA3, MNDA, EIF3K, TAF10, HAPLN1, UQCR10, STXBP5, AP5M1, STAU2, CLEC12A, EPGN, RSRC2, HPCA, GFM2, NCAM2, OR5AK2, CDH8, SEC62, FAM76B, WDSUB1, ABCD2, DCUN1D1, DDHD1, RPS20, DIAPH3, CASP5, OR4A16, GUK1, NMD3, MSH4, TRAPPC4, SLC25A40, SBF1, RFNG, CEP43, RPL35, PYHIN1, GDI1, DTWD1, RTKN2, NHLRC2, NSMF, ATP5F1E, MIEF1, MBP, MAP3K7, HMMR, PLA2G2E, MZF1, RPL35A, HSPE1, RPL26, CNOT2, FAM169A, VPS13C, SPAG7, FBXO11, SKA2, OR6C75, MYSM1, RAB3IP, PTBP2, RASL10A, NPHP3, PRRC1, LITAF, RAB3GAP1, ZMYM5, SULT1E1, OR10A7, TRAPPC6B, RBM24, L3MBTL4, KERA, ANO5, SGO1, NDUFC2, NDST4, SUSD5, PRDX6, TANK, TJP1, LRRC40, ASCC3, C18orf54, PCDH11X, RADX, PCDHB3, ZNF254, SHOC1, IARS2, CFTR, ITGA4, OR4K1, PHF5A, GXYLT1, COG6, RBMS1, DCN, ZNHIT6, VIRMA, IFT56, NDRG3, ALX1, EXOC5, TMEM106B, NUCB2, ACLY, TMEM65, ARG2, TMEM141, RAP1GDS1, TESK1, RPLP2, PALS1, TOGARAM1, NOL4, DNAH14, OR14A16, JTB, CNDP2, POLK, ATRX, ANKRD62, ZBED8, SQLE, OR8K3, PPM1H, KIF20B, ITGAV, TBCK, SPINK14, NCOA1, SRP14, TYW3, CDH9, GPR22, USP47, EPYC, TRIM24, VRK1, NDC80, SLIRP, HLA-DQB1, NEDD4, F13B, MARK1, FBXO38, PARPBP, GC, TBC1D23, CCDC7, OXR1, GNPDA2, ZNF644, MDGA2, DDX60L, NCAPD3, VWC2L, TUBA1B, CPLANE2, GABRA1, TMX1, EEF2, DCK, KLHL7, INSYN1, PIP4P2, ALB, ACP3, ISLR2, CLK4, RUMY1, CBR1, POU1F1, ZGRF1, STEAP1, MTBP, PRL, BDP1, ELMOD2, KIF27, PGAP6, ORC5, ARFIP1, HSF2, GSTM1, RPL18, SACS, CALCR, HIPK3, ANKRD30B, SLC39A10, LIPN, OR4C13, PTF1A, ETAA1, LARP1B, IFT81, ESF1, FBLN7, ZNF257, FAP, SLAIN2, TRAK2, ATAD5, EFCAB13, PTPN4, NOTUM, IFNA5, HS2ST1, CSN2, KLK4, STX19, CMC1, SLC35F5, EHBP1, SLC35C1, FBXO25, NKX2-4, JCHAIN, STK3, ZNF568, PNPLA8, MGAT4A, ERGIC2, SNAPC1, MIB1, TAF1D, NDUFA1, SLC17A6, ACAA1, CENPC, WDR49, E2F4, HINT1, TMEM67, PIGN, RPL37A, ENPP5, OR6C6, TFEC, ECI1, OR8H1, IMPG2, USP33, NDUFS8, MTX3, MANF, LYLDT1, MLIP, LRP1B, DAP, DCUN1D4, TRPV2, RWDD3, VPS45, OSTM1, CARNMT1, GTF3C3, ZC3H15, SOWAHC, GOLGA4, ACVR1C, NPY1R, KCTD10, ERCC6L2, LRRTM4, ZNF519, PDE7A, SNX17, SBK2, CRISP2, SLC13A1, PICK1, STARD6, HSP90AB1, CRIPT, LYZ, C9orf85, AP1M2, TAS2R8, DOP1A, FTH1, RPL6, CNTNAP3, CFL1, PTH, CDH7, SEMA3D, AMBN, CDH10, OR5K1, FUT9, PKHD1L1, DIS3, FAM91A1, LRRC49, SH3GL3, METTL14, DCDC1, MANEA, FSCB, EXOC1, MRPS18A, EXOC6, OSGIN2, CCSER1, OTOR, ZSWIM2, PDE3B, COX5B, CEP44, TM9SF3, AK2, CAMTA2, PTPRC, MMAB, AGPS, PLSCR4, CAPS2, ZPLD1, PIGK, RNF217, TMA16, UBE2U, TMBIM4, MAEL, ZBBX, OR5B12, ZDHHC21, CSNK1E, TMEM121, TTK, ROPN1L, FBXO9, ANAPC1, RIMKLB, MON2, OR8U1, FTL, KCTD3, SPANXC, BASP1, DAZL, ITGB8, MYO9A, OR6C68, TMUB1, C1D, SOHLH1, JAKMIP2, ARL2, CWC22, RABL3, DOCK7, SNRPD2, CEP135, LRRK2, OAZ1, ETNK1, SCRT2, ANKRD7, MFF, KMT2E, FOXR1, ZNF92, MT-ND4, PRPF39, ABCA10, AMELY, LRP12, CCDC112, OR6C70, DGAT1, UFSP1, TAS2R10, PPFIA2, SPECC1, CWC27, AGR3, LRGUK, OR2G6, CFHR4, ADAMTS19, KRIT1, CFHR3, TBC1D8B, FASTKD3, DEPDC1, APOBEC4, A1CF, EYS, ADRB1, UBA5, STK31, NEGR1, CHMP1A, NUFIP1, MTX2, CCDC39, UACA, ERI2, OR52N4, IFNA7, SSBP2, VAMP4, MAPK3, DACT3, MFSD2B, HCN1, TTC6, LMNB2, NAGK, SLC6A15, CLASP2, CNOT6L, SNX16, DCLRE1A, MRPS21, ZNF148, HTN1, HSPA4L, XCL1, ZDHHC13, CHIC2, MYCT1, CD69, KXD1, TCERG1, REDIC1, ALCAM, SPMIP4, RLN2, IQCB1, UBLCP1, MTMR2, ANO3, CEP85L, ELOVL4, THEMIS, UGT2B10, SPOPL, GLMN, UGT2A1, MRPS15, PPP1R1C, NOP10, DEPDC4, CSNK1G3, ELOA, CTDSPL2, PSMG3, ERI1, DEUP1, EPHX3, NAA16, RAB3GAP2, CARF, MAGED1, FXYD3, LMNTD2, ITM2C, WNT6, SPINK6, ORC4, ARRDC1, ZNF480, CCT3, ZFC3H1, SRSF9, SCFD1, RBM45, RPL11, EPHA3, NEK10, TAS2R50, GULP1, CNOT7, ACTR3, RPS23, CAPZB, COA3, MRPS31, DCAF12L2, JUND, OR6C3, SCEL, BRAP, DACH1, FBXO5, SUPT20H, SMC6, KRCC1, TAS2R20, HBQ1, MT-CYB, CSTB, MMADHC, RGS13, ZNF571, UBA52, CFHR2, KLHL1, SNX13, CFH, HMCN1, PPP1R11, ZEB1, SPACA4, ECHDC1, MMRN1, ZC3H11D, DEFB110, RCHY1, RPL9, RSPO3, SYT14, ZNF510, SWI5, DAZ1, RNF19A, CLEC1B, HERC4, CCDC102B, RBM26, OR8K5, SYNGR1, KIF2A, PNISR, FANCB, CCDC18, WASHC4, ASB17, VPS13A, RPS24, RPL28, EFCAB7, SYNRG, RFX6, TRAPPC5, PSG1, VAV3, ATAD2B, RPS11, TMEM232, RPS13, IQUB, SMDT1, KIF21A, CTNNBIP1, TTC27, ZMYM2, SLCO1B3, WRN, STK33, EPC2, FBXL13, COPB1, RGPD3, UTS2B, NECTIN3, TMEM135, PPHLN1, GALNTL5, RPS17, RPS7, LYPLAL1, MLF2, KIAA1586, STPG2, SLC5A10, SLIT2, TSACC, OR13C8, DST, RPL4, SOX21, ST8SIA6, RAB3B, C14orf39, LAMA2, OMG, DCAF17, GNAI1, RELCH, FNDC3A, NT5C1B, ANKRD30A, TRA2A, PBK, SPOCK3, MRPL36, TC2N, TEX9, HLTF, FIRRM, ST8SIA4, MELK, HCN2, CCDC178, TMEM167A, KANSL1L, ERBIN, METTL25, FANCM, KLRF1, OR2L3, MT-CO1, ZNF273, BCHE, IGLON5, DEFB114, RPL19, C8orf82, SLC30A9, SNRPD3, KRAS, SMCHD1, SMAD4, HEBP2, NARS1, CCT7, SENP6, CFAP43, CNTLN, SLC61A1, GPR18, ITM2A, STT3B, SPDL1, SMNDC1, DRD4, KAT7, CRISP1, FRG1, CCDC122, ZC2HC1A, ANKAR, TMPRSS11E, CSMD3, KLRC3, CCNY, TLL1, RPS12, HSFY1, OR1S1, OPA1, FPGT, STARD7, KLF7, BMP2K, CYTH2, RHOA, SLC39A3, AKAP7, THOC2, RB1, EVX1, MUC15, MROH9, PTAR1, RPE, FBXO22, CHML, C1QL2, SKAP1, CNNM2, SLC36A4, PDZD8, SORD, PI15, TMEM160, PDS5B, YME1L1, LHX6, SMC4, PLSCR2, KPNA5, CENPB, LOXL2, KATNAL1, SAMSN1, SLC44A1, LLPH, C11orf58, INTS12, NEUROG2, PDC, STYX, RDX, USP15, CCDC90B, DGCR6L, SP5, UBA6, HYOU1, PTBP1, TRPM7, SDF2L1, FAM185A, NOP2, TMPRSS11A, HERC5, MRPL51, CNEP1R1, GABRA2, LCA5, RBM46, HBS1L, LPCAT2, CPEB2, OR5T3, ZNF679, HSPA1A, CIMAP1B, FNDC8, ZUP1, RPL24, EMCN, DAD1, USP22, OR8I2, HAUS1, ABCC9, IAPP, ZNF737, HSPA8, PDCD4, MSRB1, PHLDA3, PSMB1, GPX1, ALG10, ZFYVE16, MGAT4C, UBE2G1, GPRC6A, SLC12A2, ADGRL4, OR5M8, SYT4, GEN1, WDR43, IRAK4, NKTR, LCN8, CLDN8, LNPK, CAMSAP2, CALB1, MFSD8, KIF18A, ZBTB41, ARL13B, XRCC4, RFC3, SELENOP, HNRNPK, ADSS2, VWA8, LIPJ, PRMT3, SERPINI2, GPR25, WDR36, RPS15A, ADAM32, RIPK2, CSN1S1, ADGRL3, CFAP418, ADGRA3, PDE5A, TAAR9, MECOM, ELP4, UGT2B4, ZNF90, SCGN, RPL29, CCDC191, BIRC2, PSMD6, GCC2, HNRNPC, PCDH15, SPAG4, OAF, ANGPTL1, GLRB, ITGB3BP, SMC1B, COL12A1, C6orf58, FYB2, OR5H1, TSLIG3B, FSTL5, RPS9, IDH1, RNF146, MT1G, CADM2, OMD, SRFBP1, OOSP2, SAFB, SLCO6A1, LYRM4, TRHDE, TPT1, GUF1, YTHDC2, MIOS, RTCB, EIF3F, SESTD1, EPHA5, SNX14, NKX2-8, IKZF2, CCND1, LAMTOR1, MED21, KIF14, SLC4A7, PAM, EVX2, NFYB, MYBL1, GRAMD1C, SASS6, CHORDC1, TRHR, LIN7A, AZI2, FERRY3, XRN1, TPK1, NUDT16, ATM, POLR2A, WDR17, NME4, PTPN13, OR4K13, MEIG1, IL2, SAV1, WDR89, CDC73, ADGB, CANX, CELSR1, RPL38, FAM86B1, NLGN1, VIP, ZNF429, STX7, SMC5, OR9A4, MOXD1, ZNF98, POLD3, CYB5A, PPP1R3A, ACTR10, FER, ZNF280D, HSPH1, FAM13B, NAALAD2, DBI, ZMYM4, N4BP2L2, BIRC6, SMC3, RABGGTB, CPED1, FUNDC2, SLCO1C1, LRCH4, CDKL2, CCDC181, OR6N2, SLCO1A2, CNBD1, MLLT3, SCRN3, KNTC1, TRDN, PRMT9, ARPC3, HELLS, PTPN20, DGKH, PFN1, TMA7, MYCBP2, MYL12B, SAMTOR, RNF180, CTDNEP1, WDR47, CCDC91, ARHGAP42, COX7C, ANKRD28, KLRC2, SPATA6, ASIC5, XKR3, BMP5, DDX60, ZNG1F, CAVIN3, ALG13, C5orf34, MT-ND1, REL, CLCN3, IL7, RPGRIP1L, POTEC, ATXN10, OR51A4, GLYR1, NRBP1, DENND4C, ZNF566, FDFT1, SPP1, KCNJ13, LMO3, DPP10, UCHL5, SENP7, C11orf65, SSX2IP, PUS7, ZNF506, MAD2L1, MRE11, EMC2, TRAPPC2L, AGGF1, CEP350, UFL1, CHMP2A, DNAH8, PRKACB, GNRHR, C9, ZNF638, FKBP1A, ZNF593, PKN2, ASZ1, GADD45G, MACROD2, BLTP1, ZFY, SMARCA1, CYB5R4, INSIG2, TRIP11, HPGD, PURB, NOAZFP, TAS2R14, ABCD1, LRIF1, SPATA18, POLR2B, ICA1, ARMC2, DCP2, VRK2, SPART, DIAPH2, TMEM256, ATAD2, INTS13, C3orf38, TRMT112, CCDC15, CIP2A, CEP83, FBXW10B, SPINK5, PRKAA2, PEPD, ADAD1, NANOGP8, IFT74, CABCOCO1, KARS1, FNBP1L, ARB2A, DDX46, SNRNP200, DLGAP5, BPIFA3, GPR137C, MMUT, RANBP2, NIPSNAP3B, CDK5R1, FAM227B, TMEM260, RASA4B, TRMT1L, PPP3R1, DGKB, BARD1, SHOC2, BUD23, DNM3, LMBRD2, FNTA, CINP, B3GALT2, RRH, RAB21, GOLGA6C, ACSS3, MBIP, FXR1, IK, MIPOL1, OR52E8, PDGFC, MLF1, SOS1, GK2, PTPN22, GUCA1C, CLGN, HOOK1, ATRNL1, SPATA17, ARF1, CBX3, CDH19, NCAPG, IFI44, SCN9A, MEF2C, TARDBP, RPL27, ABHD13, SLCO4C1, NTS, RPL23, PGPEP1, DYNC2H1, PRP4K, RNASEK, HYCC1, GYPA, ZNF215, NBEAL1, LMNTD1, CSK, MZT2A, MICU3, PSIP1, FAR1, RIOK2, RICTOR, TOPBP1, HACD4, RPL34, DRC9, PIK3C2G, KLRC4, EIF3D, GSR, SAT2, XKR9, NAA15, THAP2, DAGLA, ZNF404, TRIM28, OTUB1, SLC71A1, TMSB10, RPL10A, SKIC2, CEBPB, STAG2, ZNF780B, ILF2, RNF138, SART1, HHLA2, MIX23, MAP3K1, NUDCD1, AHI1, DENND4A, EIF4A2, OR5B17, C4orf33, FGF7, ODF2L, GRID2, MRFAP1, XIRP2, TRMT11, SRP54, PSMA7, CYLC2, TMPRSS15, PCMTD1, FAM81B, ANKRD50, MYOZ2, ARHGAP12, RPS21, DLL3, PTP4A1, ACP6, TEX15, RASA2, SLF1, TFPI, TMEM38B, UBE2D1, TIA1, NCBP1, CTSC, GDAP2, FAR2, ACTG1, ANAPC5, HSPB1, SCN7A, RAB13, ATP6V0E1, VIM, NPM1, MICOS10, SMIM8, SATL1, RSL24D1, SPICE1, OR5AP2, APLF, GHR, TERB2, GAB1, RACK1, SELENOW, ULK1, TSC22D3, OR2A42, LHX3, H2AZ1, NUP155, IFNA4, OR5K3, GRM8, TRIM37, ROMO1, MYL6, FGD4, HIGD1A, PPDPF, GCA, ARHGEF39, FABP2, LRRCC1, UGGT2, HSPA13, GAS2L3, CFHR5, KHDRBS2, TYW5, STATH, RCOR3, TUBA4A, TMED2, BNIP2, KRTAP5-7, TP53INP2, ATP5MK, ABCA5, POTEH, OR5K4, ARF3, ATP5F1A, CEP70, OR10R2, BCAT2, CCT6B, CLDN15, FANCF, BRMS1L, NXPE2, WASHC3, TNKS2, ME1, OTOGL, HDAC2, HFM1, NF1, DSC1, SNX10, SH3GLB1, CXCL11, CHEK1, ZNF107, MS4A13, SULT1B1, LIPI, DNAJB4, PHIP, KLK2, LRRIQ1, SNX7, PPP1R12A, MED13, SNX3, BRINP3, CUL3, MTMR6, TRAPPC8, EVI5, RPS6, SLC6A14, CNTNAP4, FREM2, PRSS12, SEMA3A, LYST, SKAP2, RHOT1, CGRRF1, KLRD1, RABGAP1, CPNE8, PRKRA, NDUFS7, MIEN1, WDR3, TEX47, TMEM168, NBEA, PLEKHF2, NPC2, NDUFAF3, CFAP206, MEIOC, CLPX, ATP11B, CLEC6A, SCN3A, CASD1, KIF23, RIMS1, MS4A7, ANKRD12, WFDC10A, H4C11, GSK3B, KRR1, RPS5, TFDP2, CETN3, PIWIL1, HSP90AA1, METTL4, RANBP17, TMEM150B, ELF1, ENPP1, GOLIM4, POU2AF1, CAT, PRPF38B, WASF1, AGMO, CAPNS1, NMRAL1, SMARCAD1, ZW10, NFXL1, DSG1, OR8H2, IGFBPL1, USPL1, PCBD1, ARAP2, ANKRD53, SPAM1, WDR77, APPL1, NLRC3, ADAM2, PAWR, TAF9, FAU, LRPPRC, GDI2, USP53, AGTPBP1, RPS15, CARD16, BRDT, AGFG1, KLHL8, OR4S2, ACAD10, C10orf88, DSC3, H2AC18, RAD54B, ZNF518A, C8orf34, CALCRL, FKTN, ANGPT1, LCORL, ING3, CFAP210, SPRYD3, SLC2A4, SDCCAG8, MT1X, PDE4DIP, ATG4C, RIMOC1, GABARAPL2, NEDD1, HOMER1, SRBD1, SREK1, REX1BD, PCBP4, RAB28, S100A10, ODR4, GABRG1, ZNF804B, GSTCD, OR52A1, BEX3, TBC1D31, THAP8, COX6C, ANAPC11, H4C3, FUBP1, CCDC126, GORAB, NEXN, CKS2, CENATAC, TPGS2, BRIP1, ARFIP2, ID1, GDPD1, FIG4, OSGEPL1, C8G, SPRR2B, DHX57, GLS, CEP57, ZNF208, SLC45A4, OR5F1, ELOB, NPY5R, CSPP1, BBS7, METTL15, ASAH2B, PNLIPRP3, RPS6KC1, CD52, SLC16A7, SESN3, FBXO8, FIP1L1, TBX3, HIBCH, CYP2C8, FANCL, GOLGB1, TECRL, GINM1, CCT6A, TOP2B, DNAJC10, ZFAND4, MYRFL, ARFGEF1, TAS2R19, SCAF11, BRWD1, FAM133A, PHTF2, UGT2B7, VPS13B, PPP1R7, BCKDHA, RUNDC3B, NLRP14, TRPC1, FSIP1, TBCEL, C19orf53, ENPEP, RPL10, LNPEP, USP16, SLC25A3, PRPF8, SAT1, OR52A5, PPWD1, RPS16, OR4P4, PTBP3, KRTAP21-1, DICER1, IFI44L, ATG3, PLOD2, GKAP1, ALOX15B, SCN2A, EFR3A, SELENOI, CENPE, OR4L1, CACNA2D1, SNRPB, RUFY2, OSBPL8, FAM161A, WDR75, QTMAN, GORASP1, CALR, PCDHB2, NUCLEOLIN, ARIH2, ATXN3L, B3GALT1, SGCE, RGS1, CTDSP1, LRRIQ3, HNRNPD, EEF1B2, DORIP1, TPRG1, OLFM3, CDC42BPA, TUBE1, PMCH, NOSIP, WDR64, NDFIP2, GNG4, VPS50, OR11H1, CNTN1, ZNF583, UTP15, SBDS, RFTN2, VCP, PHYHIPL, OR8K1, SLC25A6, SSR2, UGT2B17, CHMP2B, ERO1A, TUBGCP2, GABPB1, KIAA0825, PPP2R2A, PEX3, RFESD, THNSL1, MT2A, PAFAH1B1, PPM1B, MUC12, RNASEH2C, ACTB, GALR1, RSPH10B2, RALGAPA1, PIK3C3, SLC9A5, HECTD2, GTF2H2, DDAH1, PABPC1, PFDN4, SYCP3, RTTN, BAZ1A, RASA1, PYROXD1, ACTR1A, LBX2, ANKRD30BL, ANKRD26, SART3, TONSL, DYNLL1, PCDHB14, SLC43A2, EPHA7, SLC38A6, EDF1, KRTAP19-7, CLEC9A, PPP1R10, TNFRSF12A, AP3B1, GPC5, CATSPERT, GOPC, CPB2, STX17, RLIG1, RPL3, SMARCA5, FUZ, CACNG8, IFNA21, UBXN2B, SNRNP48, OR6C74, IPO11, ABCF1, XCL2, POT1, ADAM23, CCDC14, DENND1B, HS3ST2, PDE9A, ANGEL2, ATP6V0B, CLCA4, MTHFD2L, NAP1L1, CEP290, PHF14, P2RY13, RPL18A, ASB5, NEK1, TRAT1, ZNF521, PLA2G4A, OR5D18, ABRAXAS1, RAD21, KCNT2, SFMBT2, PLEKHA1, UBB, KYNU, NUF2, RBM11, NPVF, HNRNPM, RLF, PEBP1, CENPU, THOC7, FOXP2, DNAH6, DNAL4, DDX3Y, AFM, ZDHHC2, SPAG17, IFNE, IFNG, PRDM5, DCXR, OR51A2, FLRT3, KISS1, TPH1, PLEKHB2, ACVR2A, CDK1, FASN, OR2J3, ADGRV1, OR1Q1, OR8J1, TRMT13, TMPRSS11F, RNF38, APH1A, TEX30, CDH18, C1orf105, MRPL13, NDRG1, SPZ1, RPL41, ACR, GCG, CA2, GRB14, CD36, SPINT2, NEDD8, PCLO, FAM174C, SGCB, ZDBF2, FXN, CC2D2B, RBMY1B, GNGT1, HNF4G, ARHGAP11A, SLC9C1, HAT1, RRM2B, REV3L, GRIK2, PYGB, TRIM36, OR4K5, BAZ2B, UQCRQ, HORMAD1, GTPBP10, CRISPLD1, TUBG1, ASPM, E2F5, ZC3H7B, LLGL1, WDR35, RPL36, SKIC3, LRRC63, EIF3I, MYOT, TJAP1, ZC3H11A, TTC14, JMJD1C, CRISP3, PDHX, COMMD10, TEN1, KIFAP3, PPIP5K2, TRMT10A, PHB2, PHF1, OR6C76, CENPW, DNAJB14, SCAPER, SHISA2, RPL14, PLEKHH2, PCM1, UROD, ANTXR2, CCDC82, OR8B2, ZCCHC10, DEFB112, ATP13A3, EDEM3, SEMG1, SKIL, TTLL7, SCN1A, DNM1L, CUTA, TMTC3, LGALS1, HTN3, CNPPD1, DCAF6, TPTE2, H2AC14, CABS1, RPS25, CCNE2, CEP63, CHD1, NEK7, VWDE, JAK2, PPP4R4, C2orf69, AMD1, RPL31, TDO2, TMEM258, ZPBP, CDC34, L2HGDH, BLZF1, NAV3, ROCK2, SERINC2, XKR7, GBE1, LRRC7, SCLT1, OR5M3, RALGPS2, OR4A47, DHX36, SGCZ, CFHR1, AKAP11, USH2A, ICE2, AKAP9, TMEM161B, SMC2, TENT2, ABCA6, AP1AR, SPIC, EIF4G2, ADGRL2, MT-ND5, RPS3, DNAH12, TRIM51, BMP8A, IMPA1, ROCK1, TSGA10, KLK3, SDHB, PMP2, FRRS1, FSIP2, FKBP3, GPR180, TBK1, SLC5A8, ADRB3, CENPK, DCC, RPS27A, PSMB2, RAB1A, PUS7L, TBC1D19, RPL30, PPP6R1, GPX4, CXCL8, CLEC4D, RPL13, CHN1, DYNC1I2, PRR20C, PTPRD, RAB18, MBD5, PLD2, GPHA2, TAFA2, NONO, HNRNPF, CLIC1, TINAG, SI, ANGPTL3, ZNF383, ECT2, SPATC1L, KPNA3, CD248, ABHD10, TSPAN6, MT-ND3

Column: pone.0127007.s010.xlsx-Normo_vs_Astheno-Gene_name
Genes (1545): IFNK, ABT1, HDC, BDNF, CASP6, PINK1, ANKRD30BL, CERS2, TXK, EFCAB13, TBKBP1, NSD3, RND3, CDX1, NEXN, PROCA1, BRAP, CCDC136, OR51A4, ATP2B2, CCNA1, TPI1, CNPY1, ZNF689, B3GALT1, FAM120AOS, OR5B17, MCM10, AKAP1, RPL34, IL17F, BTNL3, SKA2, NEUROD1, GAD1, RNF19A, MTHFD2L, FAM89B, SLC25A1, RAD17, POU2AF1, KCNJ2, FASTKD4, TUBGCP5, SLC45A4, MTMR4, GAP43, IL1A, PDZD8, HSPE1, TCIRG1, PRCP, TRIM47, VEGFB, TCF20, SGO1, SDC2, LRRC39, FBXW5, CFHR4, BRDT, BCAR1, ZC3H6, ZNF347, RPL10A, TGFB3, ABHD13, STARD6, KHDRBS1, CPLX1, DNM1L, DEFB115, NF1, KCNJ11, FERMT3, SETD7, MYCT1, DAD1, FERRY3, OR2A14, SLC71A1, SLC2A11, ENPP2, KRT16, SSX2IP, SNRPF, GK2, RNPS1, MTFR1L, ARF6, TBC1D3B, TSGA10, PTAR1, GDPD1, KNSTRN, MRPS21, PLA2G10, PCYT2, NUFIP1, BCL2L15, SPCS1, IFIT5, MEX3D, ATP6V1E2, NDUFAB1, CAB39L, SMG8, IL13, URGCP, ZNF230, EHBP1, TUBA1C, GTF2I, ME1, IL33, ZNF594, GALP, ADORA3, NUDCD2, CHAMP1, GYPA, GKAP1, PRR20C, ZNF490, HSP90AB1, NRBF2, TAS2R8, OAT, SRP14, MT-ND6, NAF1, NLRP6, S100A5, ATOH1, JAK1, BAZ1A, IL10RA, NUDT18, RAB2B, CHML, OR4S1, RPSA, TGM7, TMEM174, OR4A47, MYL12A, PAICS, C2orf15, FOXP2, UPF3B, HNRNPC, LYN, RPS27A, EIF4A2, PRM1, PLEK, MBP, PPIL6, NOP2, NONO, TMEM229A, OTOGL, MORF4L1, SAMD3, ERBB2, PARP12, COL11A2, IL13RA2, USP25, CD48, NBEAL1, MED28, ZHX2, TSHZ3, OR10T2, ADAM33, ESRP1, SART1, GTSF1, RPS5, SLC35H1, SLAIN2, DAB2, PSD, SCMH1, CRACR2A, RAB3IP, IFNL2, CD68, SYNRG, PGK2, ACTL9, PFKFB2, MRC1, SMG7, OR5D18, BEX3, H2AC18, CCNC, ZNF557, CENPN, ASCL4, NLRC3, CCDC38, FREM2, CHST11, OR1D5, ENDOU, LAMP3, DDX31, ZNF716, GNA12, CFAP68, SYT4, N4BP2L1, EXD2, HEATR4, EXOC7, ZNF226, GEMIN4, SYNDIG1, MRPL20, ZNF219, CENATAC, SP100, FAM186A, ARHGAP25, ARK2N, USP4, DRGX, NHLRC3, TMEM181, KCNG3, LIAS, OR1L3, CBFB, GKN2, CCT3, TMEM147, ZNF597, FBXO36, OR2T4, H4C16, COX6C, TRIM25, SUB1, POLD2, CCR2, RSRP1, ORC5, CTDNEP1, OR4N4, CFL2, CCNH, MRGPRE, CDKAL1, RPL11, CLEC16A, GGCT, GAL3ST4, TJAP1, RPL13A, EP400, PSMB2, WASHC5, ZDHHC3, OR4M1, PDZD4, FCF1, TMEM232, PDE6C, NTHL1, PYHIN1, DGCR6, GNPTAB, STXBP3, RUNDC3A, DNAL1, FNTA, LY6D, ABCB11, C8B, DNAH14, RANBP3, CFAP97D1, OR2A42, PRMT3, CEP43, ACSBG2, MYT1, IGFL4, KCNK7, FGF16, UQCRFS1, KDM5B, PAPPA, GLTP, SDF2, SMAD3, CDK11A, ZFTRAF1, PRRG2, CHRNA10, CRYGN, SMCP, KCNA7, GCC2, CST8, ADK, GPR37, PTPRD, FSCN3, BMP8B, ENPP5, HNRNPD, FUT2, HARS2, GPHA2, CTXN3, PI4KA, C10orf120, DNAH10, OR13G1, PIWIL1, CD38, GPR52, IL2RB, CRTAP, CHTF8, NKTR, GRIK4, SF3A2, BRME1, NUP98, CLIC3, BNIP2, RPL17, ANP32B, PSMB10, CALHM5, ZNF462, RAB1A, CLPB, R3HDML, GADD45GIP1, TOMM70, GLA, GLYCTK, LARP4, JTB, FOXD4L6, ELMO1, DRICH1, SPATA17, TYRP1, EPB41L2, SPIN3, UBR2, ALOX15, ZNF814, CMC1, ITGA2B, SPACA4, C1orf50, HEATR3, ZNF346, DRC8, RPL7A, PLA2G4D, H3C11, STT3A, SGTA, MROH2B, TRIM36, ALAS2, NT5C2, DCAF1, TTC7A, STK36, TBC1D31, RNF32, LRRC52, AK4, HLA-DQA2, UNKL, WDR64, CISD2, MLF1, CSN3, CNTLN, DUT, WARS1, OR1J1, WIZ, MXRA7, APOBEC4, ZCCHC7, FOXP4, COL28A1, WDCP, RNF151, TIMM9, HOXA9, OR5B2, TENT5C, TMEM126B, TM2D1, DEFB112, UBA52, CNGA4, SAT1, CSRNP1, CFAP77, DBF4, RPL7L1, RHBDF1, BBS1, ARHGAP11A, CANX, ABCA5, NUP155, AMN1, CDH7, SMC4, OR10A4, STX12, PGLYRP4, CNBD1, TOMM20, SBDS, EXOSC6, ABCF2, PODXL, DSG1, MCMDC2, SNX4, ST6GALNAC4, MEX3C, ZNF362, ARHGEF39, FOXA1, TOR3A, KRT33B, RIGI, HDLBP, POLD3, FOXE3, KBTBD6, TCEAL3, ADAMDEC1, STUM, OR2T10, TTC23, MAJIN, COL26A1, OR2AE1, RALGPS2, NFXL1, RPL3, PIBF1, RXRG, TCAP, CST7, NPIPB3, PRIMA1, KRCC1, FIGNL1, ATP5F1D, ILF2, KLHL7, RWDD3, NSL1, CDSN, GABRG1, RHOXF1, ZNF586, KLHDC8B, SART3, GALR1, HIGD1A, MLH3, TAAR6, PDCD6IP, NAA15, SRP54, STX18, SCFD1, ZNF729, DCUN1D1, C8orf33, TUBGCP2, IZUMO1, DSC3, TMCO2, STARD7, SRPRB, NIPAL2, MEF2B, PARP1, RBMS1, PCDHB1, PIN4, CYB5R5, RPS11, SKA3, TM4SF4, L3MBTL4, GEMIN7, MAEL, PIGL, PRPF8, VGLL2, MME, ZNF404, ATP6V0B, MEIG1, TRPC4AP, ZNF461, ABCF1, TGIF1, PRM2, LCE5A, POPDC2, STK25, ZNF135, PLA2G2A, PCCA, MAPKAPK2, RNF114, ZFYVE26, VPS13D, RGS22, KRT14, ATP2A2, UBQLN3, OR4A16, EIF3I, MAPK15, KIF18A, VNN1, RNASE13, OR5B12, ZNF426, HSDL1, ARFGAP3, USP2, COMMD4, RPL30, TTI2, CHST14, PCOLCE2, SRPK2, NT5DC4, SNX13, ARPC1A, SMNDC1, HOXA2, OXR1, RABGAP1, SLC12A1, FIS1, PLEKHB2, ADGRE2, PIRT, SRSF9, DECR1, TSHZ1, NSUN4, SPATA18, HINT1, FKBP3, OR8B4, ZMYM2, GIMAP7, HNRNPK, H3-3B, CIMAP2, TNP1, OR6K2, PGLYRP3, NOC4L, MPPED2, TLR1, BAZ2A, ZC3H11A, CDC27, ZNF605, HSPA4L, UBA3, AKNA, SLC35F2, USP22, ACAD10, TGIF2LX, AGR3, OR5AN1, USP33, PCDHA2, IK, PLVAP, CABCOCO1, BUB1B, SEC14L1, ATF2, TAP1, PRUNE1, VPS35L, GIGYF2, ADAMTS1, NOP53, RAD9B, AKR1B1, CEP104, MOSPD3, KIF21B, DEAF1, WFIKKN2, BST2, HMGCL, CBX2, ANKRD50, ATRX, RAD51B, RNF8, EPYC, CDC6, CLEC12A, BCO1, AACS, INPP5F, TMEM106A, EFHC2, PPM1B, RPL28, SOX8, LRRIQ4, ZNF667, OR6C3, CLNS1A, C1D, OR10A5, GAGE10, IQCK, NDE1, SPAG17, POLE, MRAS, OR6N2, MAFB, PGAP6, GAGE12C, CTSD, OR8H2, ATPAF1, HABP4, LACTB, DGCR6L, CCDC80, PNKD, GYS2, CHST5, PIP4P1, COMMD2, ARF3, NUDT4, CASD1, NUP37, ZNF146, BICRA, ADAM30, SH3GL3, DUSP19, ZNF717, PCED1B, ABHD17C, SUCLG1, GRM8, GPR18, TRPC6, PSG3, OR8B2, OR10K1, MPC2, EPN1, DEFB134, IKZF2, RPL18, TSC1, GTF2F2, COLEC10, ITLN2, CHD1, TIMM17A, RSPH10B2, PSMA3, WDR1, LRRC37A, ZNF239, HSP90AA1, H3-5, DIO3, PRAMEF11, HSPA1L, GSTT1, IL12A, TEX36, TTLL7, RANBP9, OR2M4, CLEC4G, SNRNP27, ELMOD2, FAM181B, TNRC6C, CHMP2B, ZSCAN21, MED13, SPZ1, FSIP2, ZNF615, RNF180, GOLGA6L4, COPB1, LENG8, CTSC, PTPN21, CHN1, ZCCHC13, NAP1L4, GAPDHS, RASA2, RCVRN, TMED4, TIAM2, SYT14, UBALD1, NUP85, DNAJB1, PIK3CB, ABITRAM, CYTH2, VCF1, UBL5, GART, SNAI1, PIGB, GPR179, BAG5, AIMP2, TNFRSF1B, FUNDC2, GRINA, ZNF479, ZNF860, CACNG2, MCM9, BMX, SNX3, FMN1, MAPK3, GRB10, NRN1, CUL3, KNG1, YY1, KRTAP4-7, CLTA, FAM3A, ZNF273, UGT3A2, CRISP2, GPRASP1, KPNA2, ADAM17, GLIS1, OR52E8, TDRP, RASSF9, ANO6, PMP22, LRRTM3, TARDBP, IL21R, RCOR3, BTG1, MEX3B, SPMIP4, RPS6KA1, MT-CYB, WDR77, SRSF6, RPS7, EZH2, SPMIP7, EDNRB, VDR, ANK2, CBS, ID4, IMPA2, CLDN8, RAB21, NUBPL, DPPA2, OR4N5, ADRB3, PRELID3B, LYRM4, PALM3, WDR82, SETD2, MEIOC, NUP188, RIBC1, ARFIP1, SUV39H1, MND1, EIF3D, BRD2, OR2T6, EPHA5, SHOC2, HMBOX1, C5orf46, DNAJC18, CLU, RET, XKR8, PHOSPHO1, PRPF4, TSPY2, SNRPD1, STXBP5, ZNF436, EFHC1, ZP3, GOSR1, KXD1, TEKT4, EBF2, PAFAH1B1, OR8K5, OR4N2, SMAD1, TSPYL5, PACC1, PUM3, PWP1, AP1S2, COL11A1, GML, PES1, SPTBN2, NUP88, MYT1L, SFMBT2, OR2G6, RPS24, ADGRL4, HELQ, PARP8, HACD2, PANK2, RUMY1, SNX17, ATP2A1, HOXD3, AMBN, VWA5A, S100PBP, ZPR1, SEMG2, HGD, ZNF438, RERGL, FMNL2, RAD21, HAUS1, NDUFA2, TIA1, C8orf34, TMEM119, SPATA31H1, DDAH2, MECOM, TAS1R2, CHST2, ZBTB44, SLC25A35, OR2M5, NARS1, DDX5, GPR75, OR8H1, MDH1B, OR2J3, SOWAHC, ARHGAP24, UFC1, EIF4G2, ABCC6, PDE4DIP, PDE1A, MATCAP2, TPST2, USP53, CH25H, BIRC6, MFSD8, OR8H3, OAZ1, BOP1, CES1, DAZ1, NT5C1B, CA4, ARMC2, CLCN3, DBT, MICAL3, UBE2R2, PDK3, DNTT, CHAC2, AMPH, MT-ND4, KRTAP19-8, CTSO, NFKBIE, PRY2, SPANXC, CNPPD1, DUSP11, SPINT4, SGK1, OR2J2, GLTPD2, TMEM60, NCEH1, RHD, CUL1, GLOD4, VTN, FZD1, IL17RD, KLHDC3, WDR91, MAGEB3, MROH7, CSNK1D, PLA2G6, RHOA, RGMB, TRIM60, RPS13, DDX3Y, EPB41L3, DPY19L4, GTF3C2, SLC7A7, KDELR2, DNAJB14, TSLIG3B, OR51A2, TMEM97, RPL24, MYH7B, SMIM19, CNOT6L, GCLM, HLA-DPB1, CHMP4A, OR5AP2, AMDHD1, EIF2S3, FAM9A, PPM1G, PTH, USP18, FBXO17, OR2B2, CLC, FBLN7, C6orf136, NAALADL2, CCDC88C, SAFB, NDUFV3, TPPP2, PMCH, PSMB4, PDXK, PHB2, OR8K3, ZSCAN5A, GALNT7, CFL1, CDR2, NR1I2, ELOB, RIMOC1, PAGE2, SNX9, PITHD1, SARAF, BMPR2, RSPH14, SH3TC2, VCAM1, TGFB1, AQP10, TYW5, ELOVL5, ST6GALNAC3, CP, NUFIP2, CDK18, SYT9, KCNT2, PAPOLB, KCNK1, MTX1, ALPG, GABRA3, DYNLT1, NDUFA1, ZNF134, RXFP1, SYNPO2, RPL21, EIF4A3, ALX1, CEACAM7, RNF186, DGKZ, DAPK3, LPIN1, TNN, CADM2, NRIP2, STARD4, MTHFD1, CCT2, RMP64, CRAT, ZNF148, PRRT2, CD3D, MAS1L, L3MBTL2, F2, OR7G1, HNRNPM, OR4K5, FBXO4, THOC5, DNHD1, BCL2L12, SRP72, MGLL, OR13C2, CYP4Z1, YWHAH, ODF2, KLK12, DHX57, IGDCC4, CDC7, TPD52L1, LMNTD1, LRRFIP1, ZNF865, DBN1, LITAF, C10orf62, ADSS2, ARMC3, LYPD4, PCDH11X, BICD1, TEX35, CCT6A, EVC2, SAMD4A, PRDM12, GH1, MFF, HILPDA, CLPX, TRAF3IP2, RABGGTB, GFM2, FMR1, PPIL3, ORM2, TMEM231, RPL27, SSTR5, SPATA6, CYP4F11, CHIA, VCPKMT, USPL1, HOXA6, NRDC, HERC5, RPS4Y2, BRD9, CALM3, FBXW7, ARL6IP4, BLVRB, SLC38A7, RPL19, DSCC1, POU1F1, AOC3, PHC2, CARHSP1, COPG1, SECTM1, SPRR2B, IRAK3, COQ6, E4F1, CAT, ZSWIM5, GSDMB, HMCN2, ASCC1, SLX9, TMEM222, CLDN5, SLC33A2, SLC25A30, FXR1, UBA1, CCNG2, ATP6V0E1, RPS20, OR5T3, CCDC83, SKIC2, ST6GALNAC2, SGCZ, GPR32, FHIP1A, CHPF2, ZNF584, STOM, RNF5, BHLHE23, MAP1LC3B2, LIPN, BCKDHA, CYB5A, GTPBP6, OR5P2, MT-ND3, RPL37, HORMAD1, CD300C, ATP2B3, CBX3, CAVIN3, CD69, AS3MT, GOLT1B, PDHX, EFR3A, AKAP4, SCG3, TEX44, FBXO47, ACCS, SLC35F5, TYRO3, ABHD1, NKAPD1, ADGRA3, TCP1, ZNF431, FITM1, SPX, OR1S1, WNT5A, TAAR8, BCL2L2, TRHDE, P2RX7, FBXO7, ADCYAP1R1, IL18R1, ATXN7, CWC22, KCNAB1, TGIF2, RABL3, ATF1, RSAD2, NLN, CPAP, SPAG7, KIF2A, IQUB, ZCCHC4, LILRA2, NLGN4X, CENPU, TKT, UBC, MROH6, RAB23, ATF5, NR2F2, FBXO43, UGT2A1, PRRC1, TBCCD1, CFAP161, PPP3R1, ZNF587, PABPC1, ARHGAP42, DHFR2, HAGH, GK5, SPSB4, RPL4, CSPP1, GHR, H2AZ2, RIC8A, OR6A2, CLCN7, AQP2, TRAPPC4, MROH1, GUK1, FHAD1, MCM6, H4C14, FILIP1L, LIPK, THAP8, GALNT10, POU5F1B, ZFP41, CAPZB, H2AZ1, CYTIP, CHL1, PDHB, PSMA6, GOLGA6L2, TSPAN6, IFITM5, HRH4, DDX20, PTH1R, METTL14, KLHL10, H2BC9, OR2L3, SPANXN4, ODF1, RPL35, PAH, GTF2F1, SMARCC1, BLNK, RTL8C, CDK2AP2, PSMF1, INPP4B, BUD13, OR10R2, GSTP1, STOML2, ELFN2, ARID3C, YWHAQ, OR10H3, CAPNS1, OPRL1, NECTIN1, SYTL3, KIAA1143, MRI1, OSGEPL1, FAM47E, ODC1, PKD2, H2AX, OR14J1, ANAPC5, ISOC2, TCEAL4, HYOU1, FGF14, TRAPPC6B, NBEA, PHAX, AP1AR, SLC25A3, QTMAN, DCX, SCML1, C3orf38, KAT7, KLHL3, ACSM3, SF3A1, CAMTA2, PPP2R2B, CLEC9A, CFAP276, NANOS2, PHF7, PCMTD1, IFI44, LPO, SPAG6, FAM81B, GPX4, PARK7, CDC34, RBBP5, OR4K13, NKAP, TTLL13, RNF138, OR52A5, TTC14, TPMT, MCHR1, ERH, C11orf58, GABPA, OR52N4, PPP1R11, KARS1, CXCL16, ADTRP, DDX3X, SF3B1, SDHC, EAF2, DMRTA1, SPECC1, RPS9, TMED2, RNF141, RAP2B, ARLN, FAM181A, DCC, ITGA8, NHLH2, PRPF40A, DDX46, TRAPPC2L, MATR3, GPR88, ZMYM4, PLEKHA8, PTPN20, PLBD2, ZNF408, HNRNPF, MPHOSPH10, OR5M8, RFT1, HDAC11, BBS4, CPA5, KIF4A, GPBP1L1, TRAM1L1, FAU, TFIP11, DEFB125, RPS25, FSCB, BPIFA3, HCFC1, NMU, OR2T3, ARK2C, LY75, SLC39A3, UPP2, CCDC91, STEEP1, PCDHA9, MITD1, ABCC1, KCNE5, DCAF6, SLC37A1, CABYR, OR8I2, ALB, AGFG1, SLC27A2, MS4A7, QRSL1, RIPOR2, SYK, COX4I2, MICAL2, STX1B, GJB7, IVD, ETNK2, COPE, E2F3, HACD3, TMCO5A, NEUROG2, ELOF1, NBR1, SLC35D1, GDI2, ARL8B, SEPTIN4, RAI14, HOXB9, HOXB8, CSNK2B, GSTM4, RNF38, MBTPS2, OR5T2, RD3, ANKRD49, ZNF510, ZNF681, IL38, CCNY, RMND1, WBP2NL, CAP2, KIF25, ANO9, TMEM202, PIP4P2, OR4K1, TCP11, EEF1A1, ANKRD28, DYDC1, ZBTB7A, CCSER1, GTF2H3, EIF1, YWHAE, TRA2A, HMGB1, FPR2, RPL9, POLR1G, SUPV3L1, SH3BP5, THSD4, PKM, HSF2BP, CTNNB1, CCDC69, ZNF263, GHITM, ACOT6, CDK17, RRH, SNRNP200, ZNF280D, MOBP, INHBC, UTS2R, PRKAR2A, FFAR3, RP2, NRARP, WBP4, NELL1, SLC26A7, PLEKHA1, GDF15, WDR54, ZNF107, CDC73, PRSS35, OR2F2, ARF1, ZC3H11D, ERRFI1, CKAP2L, HNRNPL, WASF1, HMGB4, SESTD1, RBBP6, LGALS13, RBMY1B, PFDN4, ICA1, TPGS2, RTCB, SAMSN1, LYSET, C2CD2, EIF3F, LILRA3, ASB14, PYGO2, TAF10, NPM1, GABPB1, NAT2, RHBDD1, IGLON5, ZBTB38, GNG4, FAF1, GPR101, RPL14, CEP83, TM6SF1, AMTN, TAAR9, TAMM41, FAM234A, CYP4F22, OR2M3, GOLGA6C, ARL6IP5, HINT3, TRIM22, STT3B, OR2T5, FBXL13, KLRC1, MZT2A, MOSPD2, HNF4A
